Paper: PMC12241346
Source: Rummagene, which extracts columns of genes from supplementary tables. Genes are given as human symbols even where the study used another organism, and not in the table's order.

Column: 41467_2025_61571_MOESM3_ESM.csv--gene_name
Genes (13): BHLHE41 CD38 CPNE5 DENND5B FCRL5 JCHAIN MZB1 SDC1 SEL1L3 SIGLEC6 SOX5 SPATS2 SSPN

Column: 41467_2025_61571_MOESM4_ESM.csv--gene_name
Genes (351): ACAA2 ACTG1 AGMAT AKT1S1 ALDH18A1 ALYREF ANKAR APBB3 APOBEC3H ARHGAP11A ASPM ATAD2 ATP13A3 AZIN2 BANP BCO2 BHLHE41 BIRC5 BLM BLMH BMAL2 BRI3BP BTG3 BUB1 BUB1B CASP3 CASP6 CCDC142 CCDC159 CCDC167 CCNA2 CCNB1 CCNB2 CCNE1 CCNE2 CCNF CCR5 CD38 CDC20 CDC25A CDC45 CDC6 CDCA2 CDCA7 CDH23 CDK1 CDKN2C CDKN3 CENPF CENPN CENPU CENPW CEP55 CES4A CFAP119 CHAC2 CHAF1B CHEK1 CIP2A CKAP2 CKAP2L CKAP5 CKS1B CKS2 CLDND1 CLPTM1L CLSPN COL6A3 COQ3 COX8A CTLA4 CUEDC1 DARS2 DBP DCPS DCUN1D5 DENND5B DEPDC1 DEPDC1B DERL3 DHFR DLGAP5 DMTF1 DNAJB4 DONSON DSCC1 DSN1 DTL DTYMK DYNC2I2 E2F1 E2F7 EEF1AKMT1 EGLN2 EIF4A1 EME2 ENGASE EPC1 ERCC5 ERLEC1 ESCO2 ETFDH EXD3 EXO1 EZH1 FABP5 FAF2 FAM111B FANCG FANCI FASTKD5 FBXO5 FEN1 FGFRL1 FH FUT8 FYRD1 GALM GAPDH GART GGH GINS2 GINS3 GINS4 GLDC GMNN GPX7 GSAP H1-2 H1-3 H1-4 H1-5 H2AC11 H2AC12 H2AC13 H2AC14 H2AC15 H2AC16 H2AC21 H2AC4 H2AC8 H2AX H2AZ1 H2BC11 H2BC12 H2BC13 H2BC14 H2BC15 H2BC17 H2BC18 H2BC3 H2BC5 H2BC9 H3C1 H3C10 H3C11 H3C12 H3C13 H3C2 H3C3 H3C7 H3C8 H4C1 H4C13 H4C2 H4C3 H4C4 H4C5 H4C6 H4C8 H4C9 HELLS HJURP HMGB2 HMGN2 HMMR HNRNPAB HSP90B1 HSPA5 HSPD1 IBTK ICOS IDH2 IFI27 IFI30 INCENP INTS7 ITGB1 ITM2C JCHAIN KDM4C KIF11 KIF20A KIF2C KLHL14 L3MBTL1 LDHA LMAN1 LRRC59 LUC7L3 LYNX1 LZTR1 MACC1 MACIR MAD2L1 MANF MAPK6 MCM10 MCM2 MCM3 MCM4 MCM6 MCM7 MIB2 MKI67 MND1 MOXD1 MRPL37 MRPL51 MRPS18A MSH6 MT1E MTCH2 MTDH MTHFD1 MYBL2 MYDGF MYL6B MZB1 NASP NCAPD2 NCAPG NCAPG2 NDC80 NDUFB9 NEK2 NME1 NNT NUDT1 NUF2 NUS1 ORC1 ORC6 PAICS PAQR4 PBK PCLAF PCNA PDIA4 PGAM5 PHGDH PIF1 PLK4 POC1A POLQ PPIB PPP1CA PPP1CC PPP2R1B PRR11 PSAT1 PSMD8 PSTK PTOV1 PTTG1 PYM1 RAB4B RACGAP1 RAD51AP1 RANBP1 RCC1 RFC4 RHOT2 RMI2 RPA3 RPS10 RRM1 RRM2 RUFY3 RWDD4 SACK1D SAE1 SAFB2 SAMM50 SDC1 SEC11C SEC61G SEL1L3 SEPHS1 SFXN1 SGO2 SHCBP1 SKA2 SLC16A14 SLC1A4 SLC25A20 SLC25A4 SLC27A2 SLC35B4 SLC35F2 SLC44A1 SMC2 SNX24 SNX5 SPAG5 SPC24 SPCS2 SPICE1 STMN1 STT3A SUGP2 TIMELESS TIMM17A TMEM106C TMEM200A TMEM259 TMEM97 TNFRSF17 TNNI2 TOP2A TPM4 TPX2 TRAPPC14 TRIP13 TSLIG3A TTC17 TTK TUBA1B TUBA1C TUBB TUBG1 TYMS UBE2C UBE2J1 UBE2T UHRF1 VDAC1 WDR53 WDR76 WEE1 XBP1 XRCC2 YARS1 YWHAQ YWHAZ ZC3HAV1L ZFPL1 ZNF274 ZNF354B ZNF367 ZWINT
